Source: Rummagene, which extracts columns of genes from supplementary tables. Genes are given as human symbols even where the study used another organism, and not in the table's order.

Genes (33): ANXA2, APOA1, APOA2, APOE, ARF6, C4B, CALR, COPA, CXCL12, DCN, EBI3, FAM3C, GRN, ICAM1, IGF1, IL1A, IL1B, LGALS1, LGALS3BP, LGALS9, LUM, MIF, PF4, PTPN11, PTPN6, RAC1, RELN, TGFB1, TLN1, TNFRSF1A, TNFRSF1B, VCAM1, YBX1
Column: ADVS-12-e04223-s001.docx-0-ligand

Genes (63): APP, AXL, C3, CD44, CD47, CD74, CSF1, CSF1R, CXCL12, DDR2, EPHA3, EPHA7, EPHB4, FGFR2, GHR, GLG1, GNAI2, IFNAR2, IFNGR1, IFNGR2, IGF1R, IL10RB, IL13RA1, IL1R1, IL3RA, IL6ST, ITGA1, ITGA8, ITGA9, ITGAV, ITGB1, ITGB3, ITGB5, LAMP1, LIFR, LRP1, LRP4, LRP5, LRP6, MERTK, NOTCH1, P4HB, PDGFRA, PDGFRB, PDIA3, PLAT, PTK7, PTPRK, RYK, SDC2, SIRPA, SMAP1, TGFB1, TGFBR1, TGFBR2, TGFBR3, THBS1, TLN1, TNFRSF11B, TNFRSF1A, TNFRSF1B, VASN, VCAM1
Column: ADVS-12-e04223-s001.docx-0-receptor

Paper: PMC12412619
